Paper: PMC12356735
Source: Rummagene, which extracts columns of genes from supplementary tables. Genes are given as human symbols even where the study used another organism, and not in the table's order.

Column: 13415_2025_Article_1303.nxml-Table_1-Type_of_disease
Genes (6): FGF14 PRKCG STUB1 CACNA1A SYNE1 ANO10
